Paper: PMC4956656
Gene lists read by software from the paper's tables and supplementary files (Rummagene). Names were converted to human gene symbols, whatever the organism studied; row order is not kept.

Column: fnins-10-00340.nxml--Gene
Caption: 2, we provide the annotation we generated for each significant variant, and in Table **3**  LD-regions that are captured by the top SNPs in our studyPLXNB1;…NPRL2GUCY1A3ANXA10; DDX60; DDX60LSH3BP2; ADD1; MFSD10; NOP14TBC1D7–KCNV2DKK1CHST11ZNF423TIMP2; LOC100653515
Genes (10): ADD1, ANXA10, CEP295NL, CHST11, GUCY1A1, KCNV2, RAP1GDS1, RHOA, TBC1D7, ZNF423

Column: fnins-10-00340.nxml--Gene_s
Genes (6): CHST11, DKK1, GUCY1A1, KCNV2, TBC1D7, ZNF423
